Paper: PMC11329763
Gene lists read by software from the paper's tables and supplementary files (Rummagene). Names were converted to human gene symbols, whatever the organism studied; row order is not kept.

Column: 41598_2024_69435_MOESM1_ESM.pdf-0-Gene
Genes (5): G6PD, PKM, LDHA, HPRT1, SLC2A1
